Source: Rummagene, which extracts columns of genes from supplementary tables. Genes are given as human symbols even where the study used another organism, and not in the table's order.

Genes (6): GZMB CD4 CD68 TNFRSF4 FOXP3 CD8A
Column: CDI2011-320571.nxml--Unnamed_4

Paper: PMC3216375
